Source: Rummagene, which extracts columns of genes from supplementary tables. Genes are given as human symbols even where the study used another organism, and not in the table's order.

Genes (782): COX17 EIF2B5 SBF1 RACK1 HBP1 EIF4ENIF1 ENO2 TMEM128 MRNIP TAF1C CEP120 HDAC10 SRP19 MOSPD3 CMC1 PIDD1 DNAJB4 NT5M CDC42 BAG5 LRRC28 CLTA HAUS4 POLR2G LIG1 DDX39B EIF5A HAGHL PRAME TJAP1 CPSF1 TMEM106C PEX16 EIF1AD INTS11 ZCCHC17 ZNF446 SIL1 UBALD1 GSTCD ARMC6 CNBP MAZ NUP85 HARS1 EIF4A2 ZFYVE19 MAGED4 EEF1E1 PSMC5 TECR OTUD5 FYN HDAC6 STK16 FXR1 MORF4L2 DDX39A CENPA HAX1 RPS16 RABL2B PTBP1 MRPS16 RAD23A GIPC1 FAAP20 PHF6 PMAIP1 MTFP1 TMEM134 CGRRF1 SLC27A5 HSPD1 DIDO1 NEK9 C1GALT1C1 DAZAP2 CFAP410 RPL30 RABGGTB THOC1 RNF213 MRPL42 BCAP31 KAT2A MTX1 NME4 SMIM7 UBE2D3 CUL4A XRCC1 ATP5ME HMG20B TOE1 CNOT3 SIKE1 TMEM234 ZMIZ2 ARL6IP4 ATP13A2 ODF2L BID ZNF580 DVL3 SERF2 MAGED4B ZBED5 CRTC2 IFI27L1 COPS7A UBB ANAPC15 DGKZ ZNF559 RPS15A AURKA FIGNL1 HSF1 RPL37A EIF2AK1 UBXN1 EMC6 C10orf88 SMC4 SNF8 CCDC90B COPB1 PPA2 NUCB2 ENTPD6 OAZ2 BCS1L CDIPT NAP1L4 RBCK1 EXOSC3 SNU13 DTYMK CNTROB TUBA4A SPIN2B HNRNPC DNMT1 PRMT5 TMEM177 FHIP2B RER1 BRD1 YWHAZ PDCD5 RNF10 DGUOK ANTKMT CDK11A COPZ1 RPS3 AUP1 TUBB POLA2 EPHX2 EXOC7 UBE2J2 FCGRT MAX DDX5 HYPK CDCA3 MRPL4 DCAF15 RPP21 ZNF646 WRAP73 ALKBH6 EXOSC1 VPS72 PDGFC ATP6V0B PRDX1 CFAP298 P4HB AIRIM SLC33A2 LCK VKORC1 ARFIP2 BAX OAZ1 KDSR ARHGDIA RPS26 RSRC2 IL32 MBD1 TEDC2 GMPR2 TMUB1 CNPY2 GSDMD AURKB FOXK2 GMFG TIA1 PRDX5 TMEM230 GTF2H2C P3H1 ATXN2L MIPEP AIF1 JMJD8 RHOC TRIM52 RPL14 FBXL6 CKAP2 PDLIM2 CCNC EHBP1 ISCA2 KRI1 CDK5RAP3 INPPL1 UCKL1 PHPT1 PSMD4 DNPEP ULK3 PACRGL OCIAD1 IFT122 NDUFV1 PFDN5 CYBC1 SELENOT RHPN1 NQO2 EVL GGPS1 RMDN1 UCHL5 WASHC5 ARPP21 FASTKD3 MYL6 HMBS ATXN3 WDTC1 SDCBP CNIH4 RBM6 HDAC2 TOP3B HM13 DGKA NUDT16L1 ACSF3 ANAPC5 MCRIP2 PHF21A SDR39U1 PNPT1 THY1 EIF4E2 USP21 NBEAL2 STX10 AP1G2 SRRM2 CYB5R5 STK25 RNF212 NDUFS2 RAP1B HNRNPH3 TSTD1 TCF25 NEDD1 LIMD2 CTDNEP1 CCDC32 B9D1 NTMT1 WDR62 KRTCAP2 DTWD1 NMRAL1 RPL7A DPH7 RPL29 NIT1 CHMP2A ENY2 PTGES2 GPS1 PABPC1 ITGB1 PAXX NECAP2 ZNF691 PTOV1 RNF6 WSB1 INO80E DENND5A TCF12 UBAP2L HMGN1 RPL35 YIPF2 EML3 B3GAT3 CFAP20 CEP76 ZDHHC3 TMEM18 FYRD1 BCL7B JAGN1 RNH1 ADPGK NUP54 SAE1 ZNF385A PNKP LIME1 MAPKBP1 UBE2I AMDHD2 ZNF200 RFC2 PHF1 TPM3 RPUSD1 TREX1 GMNN RPL15 IDH3B SUPT7L PSMC3IP RPL41 ARFRP1 SNRPD2 IGSF8 BRD9 PRKAR1A EXOSC9 COMMD6 PSME3 TM7SF2 ATP5PF FLYWCH1 CSK PPP1R35 MZT2B HSCB FASTK DDX56 TRAPPC4 IFT22 GUK1 NMT2 IMPDH2 BRMS1 CSNK1E FTH1 RAB3IP CCNDBP1 DCTN3 RBM4 MTCH2 MIF4GD MCRS1 DNAJC5 ZSWIM8 PSIP1 ITGB1BP1 TBC1D3F MRPL43 SRSF10 ADM MAP3K14 RPL10 RAN TNRC6A SYVN1 CKLF DERL2 MRPS11 DDIT3 SRSF7 SKA2 CAPNS1 ABCF2 ILF3 ELMOD3 NDE1 RPL26 POLD1 ZNRF1 YBEY SLC39A4 AP5Z1 RPL28 PCNP CENPT WDR90 TARBP2 LSM7 ELP5 BTN2A1 RBM42 ARRDC1 NFE2L2 ATP5MC1 PHF20L1 TM9SF4 ZNF138 RPL18 NPC2 SDF2 UBXN4 C1orf52 EME1 PKN1 TRAPPC2L NCAPH YIF1B TOMM5 CHD3 COX7A2 CDK16 IDH3A GSTK1 PISD LONP1 USP7 GALT TCF19 IGHMBP2 SLC39A9 GATD3 TBCK TRPT1 HNRNPH1 ZNF232 TFDP1 APTX POLR1C ZNRD2 PPP6R3 RPS9 SAFB FPGS HRAS PLEKHA5 YJU2B DPM2 RPS7 ALDOA ARMCX6 PPP4C PTTG1 TRMT1 PSMD9 ATP13A1 STX4 RPL13 USP45 POLR2I TROAP LRCH4 PRORP COMMD4 RPS29 CLASRP CEP192 NACA STXBP2 UNC50 CDCA7 CYTH2 ABHD17A STUB1 EXOSC2 ACAA1 CCDC28B NDUFS7 MYD88 THOC2 NOP53 SRSF2 CSTPP1 METTL17 CUTA MBNL1 NKIRAS2 PHB2 PHKG2 NPIPB4 NCK1 XPO7 PHKA2 RPL7 STX18 PCNX4 TMEM259 MED25 TMEM106B BUD23 SLC75A1 FAM133B ECT2 AP2A2 PPM1B MTA1 PPCS N4BP2L2 PTGES3 SMIM19 TCF7 PSMA1 TRAPPC5 RPL21 RNF220 PCBP2 CCNL2 FBXO22 EI24 TFDP2 GPS2 NIF3L1 ELOVL1 CHMP4A ABCF3 REXO2 NDUFS1 UQCC5 FAH RANGRF POLR2J3 FAM76B NAPG MCCC1 SHMT2 ZNF23 SH3YL1 AURKAIP1 LIN37 RBM34 GTF3C1 METTL26 SLC50A1 RPL23A GTF3C2 GPAA1 AKT1S1 COMT TSN CSTF1 SUGP2 CYFIP2 TIMM8B RANBP1 PPM1M VPS51 TRMT5 EIF4A1 SPAG5 ZNF706 YWHAH RFNG CENPK RNASEK MRPL55 WBP1 CDK4 PRPSAP1 DCTD FKBP1A ZNF655 TSSC4 HP1BP3 UBAC1 RAD51C NDUFB10 THYN1 TRAPPC8 MUS81 FGD3 BBLN SUDS3 CTSW NOP16 CCDC25 TMEM59 ZSCAN29 GLYCTK REPIN1 NDUFS8 NT5C FDFT1 SNX4 GSTP1 CCT3 TCP1 PRR14 NPIPA1 PTCD3 OCIAD2 POLM MLH1 LZTR1 TRMT112 NPRL2 PRR13 RNPS1 KATNB1 KATNIP NAPRT MRPS18A APEX1 RPLP0 SAXO6 HNRNPUL1 COMMD3 GRHPR ARHGAP9 NSUN5 DHRS4L2 NELFE REX1BD NUDT8 C1D CCDC74A RPL13A PPDPF RAB5IF KIZ NOL12 SPTLC2 ESPL1 ZFAND1 ANKRD49 USP14 APBB3 PPP2R2A POLR3H JTB PPP1CA SCRN3 RPS24 RBIS BEX2 NR2C2AP PSRC1 ADA DSN1 GNG2 CLK1 C12orf76 SLX1A EDF1 PMS1 PEX19 FBXO25 TRAF4 FNIP1 DGKD PSMA4 SASS6 RPL32 BAP1 PJA1 PTGR2 LAMTOR4 UQCRQ DEDD UBE2V1 RHOT2 FDPS PKMYT1 UQCC6 SLC25A39 PRC1 FUS SNRNP70 RBM5 FEZ2 DGAT1 C19orf53 GET1 PFKM CPNE1 IPO11 UBA52 PAM16 SGSM3 ORMDL1 EEF1D PDCD6 RFC5 TADA3 SNRPE HSD17B10 HLA-F LUC7L PPIP5K2 NEK7 DPP3 ORC2 NUP93 MTHFD2 GPHRA NUBP2 QTRT1 NAGPA DCXR H3-3B TRIM26 TPM1 MYL6B DPP7 SNX5 SRSF5 TBC1D17 AK2 NDUFA3 SEC24C PANK2 HLA-DMA LEF1 ASAP1 UBE2F METTL21A PNKD FBXW5 NTPCR DDX11 CFL1 ZNF419 PABPC4 LAIR1 VPS28 SUMF2 SAP30BP PML MRPL51 RPAIN ENSA NCAPH2 DUS1L OTUB1 RTL8A EFCAB11 TCOF1 RPS2 ATAT1 STAT1 LPCAT4 HNRNPA1 SNAPC2 PDCD6IP U2AF1 RB1CC1 OXLD1 SKA3 RPS3A CARS1 CHTF8 ZGPAT PSMD13 WDR11 MSTO1 SLC25A45 IRF3 CIBAR1 SUGP1 MOV10 NUP88 STRN4 PCOLCE
Column: mBio.02525-20-st002.xlsx-Sheet1-

Paper: PMC7845644
